Paper: PMC7794601
Source: Rummagene, which extracts columns of genes from supplementary tables. Genes are given as human symbols even where the study used another organism, and not in the table's order.

Column: mmc4.xlsx-B_MODS_vs_Non-MODS-Gene-name
Caption: See also Figure S1, Figure S2, and S3 and Tables S1, S2, S3, and **S4**  Table S4. Differentially expressed protein, related to Figure 1A. Differentially expressed proteins between the COVID-19 and non-COVID-19 groups across seven organs. 5,336 proteins have been shortlisted with |log2(FC)| greater than log2(1.2) and B-H adjusted p value less than 0.05. B. Differentially expressed proteins between MODS and Non-MODS groups of the COVID-19 patients across seven organs. 736 proteins have been shortlisted with |log2(FC)| greater than log2(1.2) and B-H adjusted p value less than 0.05. C. Differentially expressed proteins between samples from the COVID-19 patients with HT and Non-HT across seven organs. 144 proteins have been filtered with |log2(FC)| greater than log2(1.2) and B-H adjusted p value less than 0.05. D. Differentially expressed proteins between samples from the COVID-19 patients with CHD and Non-CHD across seven organs. 990 proteins have been shortlisted with |log2(FC)| greater than log2(1.2) and B-H adjusted p value less than 0.05. E. Differentially expressed proteins between samples from older and younger COVID-19 patients across five organs. 697 proteins have been shortlisted with |log2(FC)| greater than log2(1.2) and B-H adjusted p value less than 0.05
Genes (734): AAAS, AADAC, AASS, ABAT, ABCA6, ABCB1, ABCB11, ABCB6, ABCC2, ABCG8, ABHD10, ABHD11, ABI3, ACAA2, ACADM, ACADS, ACADSB, ACCS, ACE, ACO2, ACOT13, ACP2, ACSM3, ACSS1, ADH1B, ADPGK, ADSS1, AFM, AGFG2, AGMAT, AHSG, AK4, AKAP17A, AKR7A3, ALAS1, ALCAM, ALDH1L1, ALDH2, ALDH5A1, ALDH6A1, ALDH8A1, ALDOB, ALOX5, AMACR, AMFR, AMOT, AMT, ANKRD13A, ANO6, AP1S2, APBB1IP, APOA1, APOA5, APOL2, APOL3, APOM, ARFGAP3, ARFGEF3, ARHGAP15, ARHGAP17, ARHGAP25, ARHGAP30, ARHGAP45, ARHGEF7, ARL5B, ARSL, ASL, ASPDH, ATG2A, ATL3, ATP1B3, ATP6V0A1, ATP6V0D1, ATP6V1B2, ATP6V1C1, ATP6V1E1, ATP7B, ATXN2L, B3GAT3, BABAM2, BACH1, BAIAP2L1, BCAM, BCKDHA, BCKDHB, BCLAF1, BHMT, BIN2, BLVRA, BPHL, C11orf91, C19orf12, C9orf40, CA13, CA14, CACTIN, CARD19, CASP1, CASP10, CBLL1, CBR4, CCDC88A, CCDC90B, CCNL1, CD14, CD163, CD177, CD33, CD44, CD99, CDC42SE2, CDC73, CDH3, CDHR2, CDK12, CDNF, CEBPA, CELF2, CENPC, CERS1, CERS6, CES1, CES2, CFAP20, CHCHD1, CHI3L1, CHN2, CHTOP, CISD3, CKMT1A, CLINT1, CMBL, CMTM6, CMTR1, CNOT12, COG1, COG2, COG5, COG6, COG7, COG8, COL18A1, COPG2, COQ8B, CORO1A, CORO1B, CORO7, COXFA4L2, CPEB2, CPQ, CPS1, CPSF7, CPT1B, CPT2, CRLF3, CSNK1G1, CTCF, CTIF, CTNNA3, CTR9, CTSH, CTSS, CTTN, CYBA, CYBB, CYFIP1, CYLD, CYP2C9, CYP2J2, CYP4A11, CYRIB, DBNL, DCLK2, DCXR, DDX17, DDX51, DDX56, DECR1, DEGS1, DHODH, DHRS1, DHRS2, DKC1, DMAC2L, DMGDH, DNAJB9, DNAJC12, DNAJC25, DNAL1, DOCK2, DOK2, DOK3, DPYSL2, DTWD2, DYSF, EBNA1BP2, ECH1, ECHDC2, ECHS1, EEF1E1, EFCAB5, EFEMP2, EFHD2, EGFR, EHBP1L1, EIF4B, EIF4G3, ELMO2, ENAH, ENOSF1, ENPP4, EPB41L2, EPHX1, ERAP2, ERBIN, ERGIC1, ERLIN1, ESRP2, ETFA, ETFB, ETFDH, ETNK1, EVI5, EXOSC2, EXOSC6, FAM204A, FARP1, FBL, FBP1, FBXL18, FCGRT, FCHO2, FCN3, FERMT3, FH, FKBP10, FLNB, FLOT1, FLOT2, FLYWCH2, FMC1, FMNL1, FMO5, FMR1, FNBP1, FRMD4A, FSCN1, FUBP1, FXR1, FYB1, GALE, GALNT4, GALT, GART, GAS2, GATM, GBP1, GBP2, GCA, GCAT, GCDH, GGA3, GGCX, GGPS1, GHITM, GIMAP4, GIMAP6, GIMAP7, GIPC1, GLMN, GLS2, GLTPD2, GLYAT, GLYCTK, GNAI3, GNG2, GNMT, GOLM2, GOPC, GORASP2, GPD2, GPT2, GRHPR, GSDMD, GSDME, GSK3A, GSTA2, GSTM3, H1-3, H1-4, H1-5, H2AC4, H2AZ2, H4C1, HAAO, HADH, HADHA, HADHB, HAGH, HDAC2, HDDC3, HEBP2, HELZ, HEPACAM, HGD, HIBCH, HK3, HLA-A, HLA-C, HMGCL, HMGCS2, HNRNPL, HNRNPUL1, HP, HP1BP3, HRG, HS6ST2, HSD11B1, HSD17B10, HSD17B11, HSD17B13, HSD17B2, HSD17B6, HSD17B8, HSDL2, IFIT5, IGSF6, IKBKG, IL18, INPP4A, INPP5D, IQGAP1, IRF2BP1, ISCU, ISG20L2, ITGB2, ITSN2, IVD, IYD, JAG1, JAM2, KCNH2, KCTD12, KIAA1671, KLHDC9, KNTC1, L1CAM, LAMC3, LARS1, LATS1, LCA5, LCP1, LCP2, LDAH, LDHD, LDLRAP1, LIAT1, LIMA1, LIN37, LIN7A, LIPC, LLGL1, LRRC25, LRRC8D, LSM12, LYN, LYRM9, LYST, MACROD1, MAEL, MAGEH1, MAGI3, MAN1B1, MAN2A1, MAP2K2, MAP4, MAP4K5, MAPRE3, MARCO, MAT2A, MBNL1, MCEE, MCU, MECR, METAP2, MGA, MGAT4B, MGMT, MIEF1, MIER1, MMGT1, MNDA, MOB1B, MON1B, MPC1, MPC2, MPHOSPH8, MRC1, MSH2, MSN, MTREX, MVP, MYH7B, MYO10, MYO1F, MYO6, MYRIP, N4BP2L2, NADK2, NAGK, NAT8, NAV2, NCEH1, NCF2, NCKAP1L, NDE1, NDRG1, NDUFA6, NECAP2, NEK3, NIBAN1, NIBAN2, NIPSNAP1, NLE1, NLN, NNMT, NOS1, NPM1, NPRL3, NR0B1, NRBF2, NRP2, NSF, NSUN5, NSUN6, NUBPL, NUCKS1, NUDT2, NUDT5, NUDT7, NUDT8, NUFIP2, NUP107, NUP98, OAT, OBSL1, OCIAD2, OCLN, OGFR, OLA1, ORC2, OSGEPL1, OSTF1, OTC, OXLD1, OXNAD1, PACSIN3, PAFAH1B3, PAK1IP1, PALMD, PAOX, PARVG, PBLD, PCIF1, PCK2, PCM1, PCMTD2, PDK1, PDK2, PDXDC1, PDZK1IP1, PECR, PEX6, PFKFB2, PHF8, PHGDH, PHRF1, PIAS1, PICALM, PID1, PIERCE1, PIK3AP1, PIP4P1, PIP5K1A, PIP5K1C, PKLR, PLA2G4A, PLD1, PLD2, PLEK, PLIN1, PLIN3, PLIN4, PLIN5, PLOD2, PML, PNISR, PON1, PON3, PPID, PPM1K, PPP1R12C, PPP1R18, PRC1, PREX1, PRKCB, PRMT3, PRNP, PRPF31, PRPSAP1, PRRC2A, PRRC2B, PSD3, PSMB5, PSTPIP2, PTBP1, PTBP3, PTPN13, PTPN6, PTPRC, PVR, PYCARD, QDPR, QSOX2, RAB8B, RAD50, RANBP2, RBBP5, RBMX, RBP5, RCC1L, REL, RETN, RFC4, RFTN1, RGS19, RIN3, RMP64, RNF113A, RNF149, RNF214, ROGDI, ROMO1, RPA1, RPL3, RPL5, RPL7L1, RPRD1B, RRP8, RRS1, RTN4, RUFY1, RUFY2, RWDD2B, SAA4, SAMHD1, SARAF, SARDH, SART3, SCAMP2, SCAMP3, SCARB1, SCCPDH, SDC4, SDCCAG8, SDHAF2, SDHAF4, SDHC, SERPINB10, SFXN2, SH3BP1, SHTN1, SIGLEC1, SIGLEC5, SIPA1L1, SIRPA, SKAP2, SLC22A1, SLC25A10, SLC25A13, SLC25A18, SLC25A20, SLC27A3, SLC27A5, SLC2A2, SLC2A9, SLC35C1, SLC37A4, SLC38A3, SLC40A1, SLC43A1, SLC47A1, SLC4A1AP, SLC66A2, SLCO1B1, SLCO1B3, SMAP2, SMARCA4, SMARCB1, SMCHD1, SMPD3, SMU1, SNTB1, SNX1, SNX11, SNX27, SNX3, SNX30, SNX6, SP100, SPCS3, SQSTM1, SRCAP, SRGAP3, SRRM1, SRSF3, ST3GAL4, STEAP3, STEAP4, STIP1, STK10, STK11IP, STK24, STOML3, STT3A, STX10, STX11, STX7, SUB1, SUCLG2, SUGCT, SULT1E1, SUOX, SVIL, SWAP70, SYK, SYNCRIP, TAF15, TAGLN, TAP1, TAP2, TAPBP, TAPBPL, TARS2, TARS3, TBCB, TBCC, TBXAS1, TCIRG1, TDP1, TDRKH, TEAD3, TECPR1, TECPR2, TECR, TFRC, TGM2, THAP12, THEM6, THNSL1, TKFC, TM7SF2, TM9SF4, TMED7, TMEM163, TMEM87A, TMT1A, TMT1B, TNFAIP2, TNRC6B, TOR4A, TPD52L2, TPRN, TPST2, TRIM14, TRIM28, TRIP6, TRMT1, TSPAN15, TTC7A, TUBB, TWF2, U2AF2, UBA6, UBAP2, UBAP2L, UBASH3B, UBE2D1, UBTD1, UBTF, UBXN1, UBXN4, UGT1A9, UGT2B10, UGT2B4, UGT2B7, UNC13D, UNC45A, UPB1, UQCRC1, UTP20, UTRN, VAMP8, VARS1, VARS2, VASP, VAV1, VMA12, VSIG4, VSNL1, VTI1A, VWA5A, WARS1, WAS, WASF2, WDR1, WDR7, WWOX, XIAP, XPR1, XRCC1, YARS1, YEATS4, YIPF5, YJU2, YTHDC1, ZC3H14, ZDHHC5, ZFAND6, ZNF326, ZNF451, ZNRD2, ZSCAN18, ZYX

Column: mmc4.xlsx-C_HT_vs_Non-HT-Gene-name
Genes (141): ACAD10, ACSS3, ACTR3, ADSS1, AHCYL1, AMACR, APIP, ARL6IP1, ATAD3B, BAIAP2, BCAR1, BCAT1, C8B, CALB2, CAVIN3, CERS4, CFI, CHID1, CHPF2, COA3, COG2, CPB2, CTNNA3, CYCS, DAO, DHRS1, DLC1, DLGAP4, DNAJC25, DNM3, DSN1, EEF1E1, EGFR, EIPR1, EMILIN3, ENOSF1, ERO1A, ERP29, F12, FAH, FATE1, FHIT, GAMT, GAS2, GFPT1, GGCT, GPC2, GPSM1, GSS, GSTA3, H2AC6, HLA-DRB5, IARS1, IDH1, IGFBP7, INHA, IRGQ, ISYNA1, JMJD8, KRT18, KRT79, KRT8, KYAT3, L3HYPDH, LACTB2, LAGE3, LARS1, LDHAL6B, LMO7, LPIN3, MAN2B2, MAP2K3, MARS2, ME1, MICALL1, MINPP1, MPP2, MTCP1, NAAA, NANS, NCDN, NDRG4, NDUFAF4, NDUFAF7, NGRN, NKTR, NT5E, NUDT10, OPA3, ORM1, ORM2, PAK1IP1, PALM3, PFKFB4, PLIN1, PNPT1, POFUT2, PPA1, PPAT, PPIB, PPL, PRC1, PREP, PRKCI, PSMB10, PSMD5, PTDSS1, PTGES2, RAD9B, RASL12, REEP6, RNF169, SCARB1, SCCPDH, SCRN1, SDSL, SESN1, SH3GL2, SHPK, SLC25A20, SLC37A4, SLC66A2, SNAPC1, SPANXN3, SPANXN4, SRSF11, SYAP1, TKT, TMEM245, TMEM87A, TMOD2, TPMT, TSC22D1, UBR3, UCK1, VNN2, XPNPEP1, YARS1, YWHAQ, ZNF277, ZNF830

Column: mmc4.xlsx-D_CHD_vs_Non-CHD-Gene-name
Genes (980): AAR2, AATF, ABCB11, ABCC5, ABCF2, ABCF3, ABHD12, ABHD13, ABL1, ABRACL, ACAA1, ACIN1, ACLY, ACOT1, ACOT11, ACOX1, ACOX3, ACSF2, ACSL4, ACTR1B, ACTR3, ADAM17, ADAM9, ADD2, ADI1, ADO, AGPAT2, AGPS, AGT, AGXT, AK1, AK2, AK3, AKAP11, AKAP8L, AKR1B1, AKR1C2, AKR1C4, AKT1S1, ALDH16A1, ALDH1A1, ALDH2, ALDH3B1, ALG9, ALKBH5, ALOX5, AMPD2, ANAPC10, ANKHD1, ANO10, ANP32A, ANP32B, ANP32E, AP2A2, APLP2, APOL1, ARHGAP25, ARHGAP27, ARHGAP35, ARHGAP45, ARHGDIB, ARID1A, ARL15, ARMC10, ARPC5, ARRB1, ARSD, ASAP2, ASB9, ASCC1, ASCC2, ASH2L, ASPDH, ASRGL1, ASS1, ATE1, ATG5, ATG9A, ATL2, ATOX1, ATP13A3, ATP2A1, ATP2C1, ATP5F1D, ATP5MJ, ATP5PF, ATP6V1G1, ATPAF1, AUH, BAAT, BAG1, BAIAP2, BANF1, BAZ1B, BCAS2, BCAT2, BCL2L11, BET1, BHMT, BHMT2, BICD2, BIN3, BLOC1S2, BMPR2, BOLA3, BOP1, BORCS6, BORCS7, BORCS8, BPHL, BRD7, BRIX1, BRK1, BTF3L4, BUD23, C19orf25, C1GALT1C1, C1QBP, C1QTNF5, C1orf116, C7, CA4, CACNA2D1, CACNA2D2, CADM1, CALM3, CAMK2G, CAPG, CAPNS1, CAPZA1, CAPZA2, CASP3, CASQ2, CAV3, CBX5, CCDC47, CCDC6, CCDC8, CCDC80, CCT6B, CD44, CD47, CD58, CD81, CD99, CDC23, CDC34, CDC42EP1, CDH16, CDK2, CDK4, CDKN2C, CDV3, CFD, CFL1, CGN, CHMP3, CHP1, CKAP5, CLIC2, CLIC4, CLIP1, CLMN, CLPP, CLPTM1L, CLTA, CLTB, CMPK1, CMPK2, CNN2, CNRIP1, COA4, COA6, COG2, COMMD1, COMMD2, COMMD6, COMMD7, COPS8, COQ10A, CORO6, COX5A, COX6A1, COX7A2, COX7A2L, CPM, CPN1, CPNE2, CPT1B, CPTP, CRK, CRKL, CRLF1, CRTAC1, CRYAA, CSTB, CSTF2, CSTF2T, CSTF3, CTBP1, CTCF, CTF1, CTH, CTNNA1, CTPS2, CTSA, CTSF, CTSH, CTSK, CTSZ, CUTA, CYB5A, CYLD, CYP2A6, CYP2B6, CYP3A4, CYP4F3, CZIB, DAAM2, DAB2, DAD1, DAG1, DAO, DAP3, DBI, DCAF6, DDAH1, DDC, DDI2, DDX10, DDX3X, DDX3Y, DDX42, DDX55, DEGS1, DERL1, DHRS2, DHRSX, DHX36, DHX58, DIABLO, DIDO1, DIP2A, DMAP1, DMPK, DNAJB11, DNAJC1, DNAJC30, DOCK1, DOCK6, DOCK7, DOCK9, DPEP1, DPEP3, DPM1, DPP3, DPP4, DR1, DRG1, DTNBP1, DTX3L, DUSP26, DYNLL2, EEF1B2, EEPD1, EGFL7, EGFLAM, EIF1, EIF3J, EIF4H, EIF5A, ELANE, ELMO2, ELOA, ELOB, ELOC, ELP6, EMC8, ENAH, ENGASE, ENPP4, EPHA6, EPHB4, EPHX2, EPS8L2, ERAL1, ERH, ERO1B, ESRP1, ETHE1, EVL, EVPL, FABP1, FAM107B, FAM114A1, FAM120B, FAM185A, FAM241B, FAM8A1, FAT1, FBL, FBP1, FBXL15, FBXO3, FBXW11, FCGR3A, FCHO2, FCSK, FES, FGFR4, FHIT, FHL3, FKBP1A, FKBP2, FKBP5, FKBP8, FLYWCH2, FMO5, FNDC3A, FNDC3B, FNTA, FRMD5, FTSJ3, FXN, GABARAPL1, GALNS, GALNT2, GAREM1, GBA1, GBP2, GCA, GCLM, GDPGP1, GGCX, GLCE, GLO1, GLRX, GLUL, GLYAT, GLYATL1, GLYR1, GMFG, GNA12, GNAI1, GNAI2, GNS, GOLGA5, GOSR1, GPAA1, GPAM, GPAT4, GPKOW, GPN1, GPRIN3, GPSM1, GPT, GPX1, GPX8, GRAMD1A, GRAP, GSDME, GSTT2B, GSTZ1, GTPBP4, GUCY1A2, GUCY1B1, GYS1, H1-6, H2AZ2, H2BC1, H2BC18, H3-3A, HACL1, HARS1, HAT1, HBG2, HDAC5, HDGF, HDGFL2, HDHD5, HEATR4, HEATR5B, HEBP1, HEXA, HEXB, HGD, HIBADH, HIGD1A, HINT1, HINT2, HLA-DRA, HLA-F, HMGA1, HMGB1, HMGB3, HMGCL, HMGN1, HNRNPA2B1, HNRNPD, HNRNPH2, HOGA1, HOMER1, HOMER2, HPD, HSD17B12, HSDL1, HSPA1L, HSPA4, HTRA1, HTRA2, IDI1, IFT27, IGFBP2, IGFBP6, IKBKB, IL1RN, IMPDH2, INF2, INPP4A, IQSEC1, IRF2BP1, IRF2BP2, IRF3, IRS1, ISG20L2, ISOC2, ITGA7, ITGB1BP2, ITPA, KALRN, KATNB1, KCTD10, KCTD21, KDM1A, KDM8, KIAA1217, KLHL41, KNG1, KRAS, KRR1, KRT72, LAMP1, LAMP2, LAMTOR3, LAMTOR4, LANCL2, LARGE1, LCLAT1, LDAH, LEMD3, LGALS4, LILRB5, LIMD2, LIN7A, LIPA, LPCAT3, LRP2, LRRC17, LRRC59, LSG1, LSM12, LSM14A, LSM2, LSM3, LSM8, LSP1, LTN1, LURAP1L, LYRM4, LZIC, M6PR, MAGED1, MAN2B2, MAP3K20, MAP3K4, MAP3K6, MAP4K2, MARCO, MB21D2, MBD2, MCCC1, MCFD2, MDP1, MECR, MED28, MEF2D, MEPCE, METRNL, METTL13, METTL9, MGARP, MIDEAS, MIEF2, MINDY3, MIOS, MME, MMP24OS, MOB2, MOCS1, MPP7, MPST, MRPL10, MRPL11, MRPL18, MRPL42, MRPL48, MRPS24, MRTO4, MSRB2, MSTO1, MTAP, MTERF3, MTFP1, MTFR1L, MTIF2, MTIF3, MTM1, MTMR1, MTMR9, MTPN, MTR, MTUS2, MUC1, MVD, MYCBP, MYH15, MYH7B, MYLK, MYO1F, N4BP1, NAA50, NACA, NAGLU, NANS, NBN, NCALD, NCBP1, NCF1, NCOA5, NDEL1, NDRG4, NDUFAF6, NDUFB2, NDUFB6, NDUFB7, NDUFC1, NEDD1, NELFA, NELFCD, NFRKB, NFYB, NFYC, NHERF2, NHLRC1, NHP2, NIPBL, NIT1, NLN, NMRAL1, NOC4L, NOL3, NOLC1, NOP10, NOP2, NOP9, NPC2, NPLOC4, NRBP1, NRP2, NT5C2, NT5E, NUCB1, NUDCD1, NUDT1, NUDT14, NUDT16L1, NUDT4, NUDT5, NUP153, NUP155, NUP37, NUP54, NUP88, NUP98, OAT, OGDHL, OPA3, ORC4, ORM1, OSBPL11, OSTF1, OTC, OTUB1, P2RX4, PABPN1, PAG1, PAGE2, PAK2, PAPOLA, PARK7, PARP10, PATL1, PBDC1, PCBD1, PCDH1, PCMT1, PDAP1, PDCD11, PDE12, PDE4DIP, PDF, PDK1, PDK2, PDLIM1, PDS5A, PEA15, PEBP1, PEF1, PEPD, PEX1, PEX13, PEX19, PEX3, PEX5, PF4V1, PFAS, PFDN1, PFDN2, PFDN5, PFDN6, PGAM1, PGAM2, PHGDH, PIGK, PKIG, PLBD2, PLCL1, PLD3, PLEKHA2, PLEKHA3, PLEKHG1, PLEKHM2, PLOD2, PLS3, PNPO, POFUT1, POGLUT2, POLDIP2, POLR1C, POLR3B, POM121C, POP1, PPFIA1, PPIL1, PPIL3, PPIP5K2, PPM1G, PPM1L, PPP1R12B, PPP1R18, PPP1R7, PPP1R8, PPP2R2A, PPP2R3B, PQBP1, PRDX4, PREPL, PRKAG1, PRKAR2A, PRKG1, PRNP, PROX1, PRPF3, PRTN3, PRUNE1, PSAP, PSAT1, PSMA5, PSMB2, PSMB6, PSMB7, PSMB9, PSMD5, PSMG3, PSMG4, PTBP2, PTBP3, PTMS, PTRH1, PTRHD1, PUM1, PXK, PYM1, QDPR, RAB2B, RAB32, RAB5IF, RAB6B, RABL6, RAC1, RAC2, RAD23B, RANBP1, RAP2B, RASA4B, RAVER1, RBBP4, RBBP6, RBBP9, RBM28, RBM39, RBP5, RBPMS2, RCC1, REEP5, REEP6, REG1A, RENBP, RETREG2, RETSAT, REXO2, RFC4, RFC5, RGS10, RHOA, RIGI, RILPL1, RIT1, RMDN3, RNASE2, RNASE3, RNF14, RNF141, RNF181, RNF213, RNH1, ROR1, RPA3, RPAP3, RPL9, RPLP2, RPP30, RPRD1A, RPS21, RPS26, RPS4Y1, RPS6KB1, RPUSD4, RRP12, RSL1D1, RTL8A, RTN1, RUFY1, RWDD4, S100A13, S100A6, SAA1, SARDH, SARM1, SASH1, SCAPER, SCARF2, SCIMP, SCLY, SCN5A, SCP2, SCPEP1, SCRN1, SCYL1, SEC13, SELENOK, SELENOP, SELENOS, SELENOW, SENP8, SEPTIN4, SEPTIN5, SEPTIN8, SERAC1, SERPINA6, SET, SETD7, SF3A2, SF3A3, SF3B6, SFTPA1, SH3BGRL, SH3PXD2B, SHC1, SHFL, SHTN1, SIGLEC9, SIL1, SIN3A, SIPA1L2, SLC1A4, SLC1A5, SLC25A1, SLC25A19, SLC25A20, SLC25A6, SLC26A11, SLC27A2, SLC27A5, SLC30A1, SLC38A10, SLC6A12, SLC75A1, SLC9A9, SMAD2, SMAD4, SMARCA5, SMG8, SMS, SMU1, SMYD2, SNRPB2, SNU13, SNW1, SNX12, SNX30, SOD3, SPECC1, SPG21, SPNS1, SPRYD4, SPTLC2, SRFBP1, SRP19, SRSF1, SRSF2, SRSF4, SRSF5, SSBP1, ST6GAL1, STAB1, STAG1, STAG2, STARD3NL, STEEP1, STK3, STK4, STRIP2, SUGP2, SUMO1, SUMO3, SUPT6H, SUSD2, SYNPO2, TAGLN2, TANC1, TAPBP, TAX1BP3, TBC1D22A, TBCA, TBCEL, TBL2, TEFM, TELO2, TENM2, TEX10, TEX30, TFG, THOC2, THRAP3, TIMCC, TIMM10, TIMM13, TIMM8B, TIMM9, TINAGL1, TMA16, TMBIM6, TMEM11, TMEM14C, TMEM205, TMEM94, TMOD2, TMOD3, TMX1, TMX2, TNNI3K, TNNT1, TOLLIP, TOM1, TOM1L2, TOMM6, TOR1B, TOX4, TP53BP1, TP53I11, TPD52, TPMT, TPRKB, TPT1, TRAPPC13, TRIM25, TRIM26, TRIM3, TRIM54, TRIP12, TRIR, TRMT6, TSC1, TSLIG1, TSLIG3B, TSTD1, TTC17, TTC27, TUBB1, TXN, TXN2, TXNDC12, TXNDC17, TXNRD1, TYROBP, U2AF1, UBA52, UBE2D2, UBE2H, UBE2N, UBE2R2, UBE2Z, UBE3B, UBE4B, UBFD1, UBXN2B, UBXN4, UCHL1, UCHL3, UFM1, UGT1A1, UGT1A6, UMPS, UNC45A, UQCRB, UQCRH, URI1, UROC1, USP11, USP14, USP25, USP39, USP43, UTP6, VAMP8, VASN, VCX3A, VEZT, VIPAS39, VPS28, VPS37A, VPS37C, VPS51, WASHC3, WBP2, WDR45B, WDR46, WDR55, WDR91, XPR1, XRCC6, XTBD1, YIPF6, YLPM1, YPEL5, YTHDC2, YWHAB, YWHAE, YWHAG, YWHAH, YWHAQ, YWHAZ, ZC3H11A, ZC3H13, ZC3HAV1, ZFR, ZNF207, ZNF800, ZNG1B

Column: mmc4.xlsx-E_COVID_age-Gene-name
Genes (695): AAAS, AADAC, AASS, ABAT, ABCA6, ABCB1, ABCB11, ABCB6, ABCC2, ABCG8, ABHD10, ABHD11, ABI3, ACAA2, ACADM, ACADS, ACADSB, ACCS, ACE, ACO2, ACOT13, ACP2, ACSM3, ACSS1, ADH1B, ADPGK, ADSS1, AFM, AGFG2, AGMAT, AHSG, AK4, AKAP17A, AKR7A3, ALAS1, ALCAM, ALDH1L1, ALDH2, ALDH5A1, ALDH6A1, ALDH8A1, ALDOB, ALOX5, AMACR, AMFR, AMT, ANO6, AP1S2, APBB1IP, APOA1, APOA5, APOL2, APOL3, APOM, ARFGAP3, ARFGEF3, ARHGAP15, ARHGAP17, ARHGAP25, ARHGAP30, ARHGAP45, ARHGEF7, ARL5B, ARSL, ASL, ASPDH, ATG2A, ATG3, ATL3, ATP1B3, ATP6V0A1, ATP6V0D1, ATP6V1B2, ATP6V1C1, ATP6V1E1, ATP7B, ATXN2L, B3GAT3, BACH1, BAIAP2L1, BCAM, BCKDHA, BCKDHB, BCKDK, BCLAF1, BHMT, BIN2, BLVRA, BPHL, C19orf12, CA13, CA14, CACTIN, CASP1, CASP10, CBLL1, CBR4, CCDC88A, CCDC90B, CCNL1, CD14, CD163, CD177, CD33, CD44, CD99, CDC42SE2, CDC73, CDH3, CDHR2, CDK12, CDNF, CEBPA, CELF2, CENPC, CERS6, CES1, CES2, CFAP20, CHCHD1, CHI3L1, CHN2, CHTOP, CISD3, CKMT1A, CLINT1, CMBL, CMTR1, CNOT12, COG1, COG2, COG5, COG6, COG7, COG8, COL18A1, COPG2, COQ8B, CORO1A, CORO1B, CORO7, COXFA4L2, CPEB2, CPQ, CPS1, CPSF7, CPT1B, CPT2, CRLF3, CSNK1G1, CTCF, CTIF, CTNNA3, CTR9, CTSH, CTSS, CTTN, CYBA, CYBB, CYFIP1, CYLD, CYP2C9, CYP2J2, CYP4A11, CYRIB, DBNL, DCXR, DDX17, DDX51, DDX56, DDX59, DECR1, DEGS1, DHODH, DHRS1, DHRS2, DKC1, DMAC2L, DMGDH, DNAJB9, DNAJC12, DNAJC25, DOCK2, DOK2, DOK3, DPYSL2, DTWD2, DYSF, EBNA1BP2, ECH1, ECHDC2, ECHS1, EEF1E1, EFHD2, EGFR, EHBP1L1, EIF4B, EIF4G3, ELMO2, ENAH, ENOSF1, ENPP4, EPB41, EPB41L2, EPHX1, ERAP2, ERBIN, ERGIC1, ERLIN1, ESRP2, ETFA, ETFB, ETFDH, ETNK1, EVI5, EXOSC2, EXOSC6, FARP1, FBL, FBP1, FBXL18, FCGRT, FCHO2, FCN3, FERMT3, FH, FKBP10, FLOT1, FLOT2, FLYWCH2, FMC1, FMNL1, FMO5, FMR1, FNBP1, FRMD4A, FSCN1, FUBP1, FXR1, FYB1, GALE, GALNT4, GALT, GART, GAS2, GATM, GBP1, GBP2, GCA, GCAT, GCDH, GGA3, GGCX, GGPS1, GHITM, GIMAP4, GIMAP6, GIMAP7, GIPC1, GLMN, GLS2, GLTPD2, GLYAT, GLYCTK, GNAI3, GNG2, GNMT, GOLM2, GOPC, GORASP2, GPD2, GPT2, GRHPR, GSDMD, GSDME, GSK3A, GSTA2, GSTM3, H1-3, H1-4, H1-5, H2AC4, H2AZ2, H4C1, HAAO, HADH, HADHA, HADHB, HAGH, HDAC2, HDDC3, HEBP2, HELZ, HEPACAM, HGD, HIBCH, HK3, HLA-A, HLA-C, HMGCS2, HNRNPL, HNRNPUL1, HP, HP1BP3, HS6ST2, HSD11B1, HSD17B10, HSD17B11, HSD17B13, HSD17B2, HSD17B6, HSD17B8, HSDL2, IFIT5, IGSF6, IKBKG, IL18, INPP4A, INPP5D, IQGAP1, IRF2BP1, ISCU, ISG20L2, ITGB2, ITSN2, IVD, IYD, JAG1, JAM2, KCTD12, KIAA1671, KLHDC9, KNTC1, L1CAM, LAMC3, LARS1, LATS1, LCP1, LCP2, LDHD, LDLRAP1, LIAT1, LIMA1, LIN7A, LIPC, LLGL1, LRRC25, LRRC8D, LSM12, LYN, LYRM9, MACROD1, MAGEH1, MAGI3, MAN1B1, MAN2A1, MAP2K2, MAP4, MAP4K5, MAPRE3, MARCO, MAT2A, MBNL1, MCEE, MCU, MECR, METAP2, MGA, MGAT4B, MGMT, MIEF1, MIER1, MMGT1, MNDA, MON1B, MPC1, MPC2, MPHOSPH8, MPST, MRC1, MSH2, MSN, MTREX, MVP, MYH7B, MYO10, MYO1F, MYO6, N4BP2L2, NADK2, NAGK, NAT8, NAV2, NCEH1, NCF2, NCKAP1L, NDE1, NDRG1, NECAP2, NEK3, NIBAN1, NIBAN2, NIPSNAP1, NNMT, NOS1, NPM1, NPRL3, NRBF2, NRP2, NSF, NSUN5, NUBPL, NUDT2, NUDT5, NUDT7, NUDT8, NUFIP2, NUP107, NUP98, OAT, OCIAD2, OCLN, OGFR, OLA1, ORC2, OSGEPL1, OSTF1, OTC, OXLD1, OXNAD1, PACSIN3, PAFAH1B3, PAK1IP1, PALMD, PAOX, PARVG, PBLD, PCIF1, PCK2, PCM1, PCMTD2, PDK1, PDK2, PDXDC1, PDZK1IP1, PECR, PEX6, PFKFB2, PHF8, PHGDH, PHRF1, PIAS1, PICALM, PID1, PIK3AP1, PIP4P1, PIP5K1A, PIP5K1C, PKLR, PLA2G4A, PLD1, PLD2, PLEK, PLIN1, PLIN3, PLIN4, PLIN5, PLOD2, PLXNB2, PML, PNISR, PON1, PON3, PPID, PPM1K, PPP1R12C, PPP1R18, PRC1, PREX1, PRKCB, PRMT3, PRNP, PRPF31, PRPSAP1, PRRC2A, PRRC2B, PSMB5, PSTPIP2, PTBP1, PTBP3, PTPN13, PTPN6, PTPRC, PYCARD, QDPR, QSOX2, RAB8B, RAD50, RANBP2, RBBP5, RBMX, RBP5, RCC1L, REL, RELCH, RFC4, RFTN1, RGS19, RIN3, RMP64, RNF113A, RNF149, RNF214, ROGDI, ROMO1, RPA1, RPL3, RPL5, RPL7L1, RRP8, RRS1, RTN4, RUFY1, RUFY2, SAA4, SAMHD1, SARAF, SARDH, SART3, SCAMP2, SCAMP3, SCARB1, SCCPDH, SDCCAG8, SDHAF2, SDHAF4, SDHC, SERPINB10, SFXN2, SH3BP1, SH3GLB1, SHTN1, SIGLEC1, SIGLEC5, SIPA1L1, SIRPA, SKAP2, SLC22A1, SLC25A10, SLC25A13, SLC25A18, SLC25A20, SLC27A3, SLC27A5, SLC2A2, SLC2A9, SLC35C1, SLC37A4, SLC38A3, SLC40A1, SLC43A1, SLC47A1, SLC4A1AP, SLC66A2, SLCO1B1, SLCO1B3, SMAP2, SMARCA4, SMARCB1, SMCHD1, SMPD3, SMU1, SNTB1, SNX1, SNX11, SNX27, SNX3, SNX30, SNX6, SP100, SPCS3, SQSTM1, SRCAP, SRGAP3, SRRM1, SRSF3, STEAP3, STEAP4, STIP1, STK10, STK11IP, STK24, STOML3, STX10, STX11, STX7, SUB1, SUCLG2, SUGCT, SULT1E1, SUOX, SVIL, SWAP70, SYK, SYNCRIP, TAF15, TAP1, TAP2, TAPBP, TAPBPL, TARS2, TARS3, TBCB, TBCC, TBCEL, TBXAS1, TCIRG1, TDP1, TDRKH, TEAD3, TECPR1, TECPR2, TECR, TFRC, TGM2, THAP12, THEM6, THNSL1, TKFC, TM7SF2, TM9SF4, TMED7, TMEM87A, TMT1A, TMT1B, TNFAIP2, TNRC6B, TOR4A, TPD52L2, TPRN, TPST2, TRIM14, TRIM28, TRMT1, TSPAN15, TTC7A, TUBB, TWF2, U2AF2, UBA6, UBAP2L, UBASH3B, UBE2D1, UBTD1, UBTF, UBXN1, UBXN4, UGT1A9, UGT2B10, UGT2B4, UGT2B7, UNC13D, UNC45A, UPB1, UTP20, UTRN, VAMP8, VARS1, VARS2, VASP, VAV1, VMA12, VSIG4, VSNL1, VTI1A, VWA5A, WARS1, WAS, WASF2, WDR1, WDR35, WDR7, WWOX, XPR1, XRCC1, YARS1, YIPF5, YJU2, YTHDC1, ZC3H14, ZDHHC5, ZFAND6, ZNF326, ZNF451, ZYX

Column: mmc5.xlsx-A_Fig_2A_B-Gene-name
Caption: cause of death are summarized in Figures S1 and S2 and Tables S1 and **S5**  Table S5. Data corresponding to Figures 2A, 2B, S2, and S5 A. Data corresponding to Figures 2A and 2B. Proteins have been shortlisted with |log2(FC)| greater than log2(1.2) and B-H adjusted p value less than 0.05. Same trend of transcription factors means same change trend in the experimental fold-change and the predicted activation state by IPA. Y, Yes; N, No; NA, Not belonging to transcription factors. B. Data corresponding to Figure S2. Laboratory findings for the COVID-19 patients. C. Data corresponding to Figure S5. Fibrosis associated proteins dysregulated between the COVID-19 patients and non-COVID-19 groups. The sheet only shows the log2(FC) of significantly dysregulated proteins in the specific organ type
Genes (647): A2M, AAMP, ACE2, ACIN1, ACTL6A, ACVRL1, ADD1, AGT, AHR, AKAP8, AKT1, AKT3, ALB, ALDOA, ANG, ANGPTL2, ANGPTL3, ANGPTL4, ANGPTL6, ANPEP, APLNR, APOD, APOH, AQP1, AQR, ARID5B, ARIH2, ASCC3, ATF1, ATF2, ATF7, ATXN2, BACH1, BAD, BANF1, BAZ1A, BAZ2A, BCL3, BCLAF1, BLOC1S1, BLZF1, BMP5, BMPER, BRD2, BRPF1, BTF3, C19orf25, C3, C5AR1, CALCOCO1, CALCRL, CAMP, CAND1, CASK, CASZ1, CAT, CAV1, CBX1, CBX3, CBX7, CCDC6, CCDC88B, CD34, CDC42, CDC5L, CDH13, CDK5, CDK7, CDR2, CEACAM1, CEBPB, CEBPD, CEBPG, CEBPZ, CHD1, CHD1L, CHD2, CHD3, CHD8, CHI3L1, CHMP1B, CHMP2B, CHMP4B, CHMP4C, CHMP5, CHP1, CIB1, CIC, CLEC4M, CLIC4, CLU, CMTM3, CNBP, CNOT3, CNOT4, CNOT8, CNPY3, COL18A1, COL1A1, COL1A2, COL3A1, COL4A2, COL5A1, COPS5, COQ5, CREB3L3, CRIP2, CRLF3, CSRP1, CSRP2, CTCF, CTNNB1, CTSH, CTSL, CUX1, CX3CL1, CXADR, CXCL12, CXCL13, CXCL16, CYP1B1, DDX1, DDX10, DDX18, DDX19A, DDX19B, DDX21, DDX24, DDX27, DDX28, DDX31, DDX3X, DDX3Y, DDX41, DDX46, DDX47, DDX5, DDX50, DDX52, DDX54, DDX56, DDX6, DDX60, DEFA1, DENND4A, DHX15, DHX16, DHX30, DHX32, DHX33, DHX37, DHX9, DICER1, DMRT1, DNAJC1, DNAJC2, DRAP1, EDC3, EDNRB, EGFL7, EGFR, EGLN1, EIF4A3, ELF3, ENG, ENO1, ENPEP, EPHB4, ERCC1, ERGIC2, ETV6, EXOSC10, F11, F11R, F12, F13A1, F2, FABP1, FABP3, FABP5, FAM3C, FAP, FBLN5, FGA, FGB, FGF1, FGF17, FGF2, FGFR4, FGG, FHL1, FHL2, FHL5, FLI1, FOSL2, FOXO3, FUBP1, FUBP3, GABPB1, GATA6, GATAD2A, GATAD2B, GDF15, GMFB, GMFG, GOLM2, GPI, GPX1, GRIPAP1, GTF2E1, GTF2E2, GTF2F1, GTF2F2, GTF2I, GTF3C2, HDAC10, HDAC2, HDAC3, HDAC6, HDAC8, HEMK2, HGF, HIF1A, HIF1AN, HMGB1, HMGB2, HMGB3, HMGN1, HMGN2, HMOX1, HNF4A, HP1BP3, HPCAL1, HSPB1, HSPG2, IFNGR1, IGF1R, IGF2R, IKBIP, IKBKG, IL13RA1, IL16, IL17RA, IL18, IL1R1, IL1RAP, IL1RN, IL33R, IL6ST, ILF2, IMMP2L, ING4, INHBC, INHBE, INSL3, INSR, IRF9, ITGA5, ITGA6, ITGAM, ITGB1, ITGB1BP1, ITGB3, IVNS1ABP, JMJD6, JUNB, JUND, KDM1A, KDM5C, KEAP1, KLF13, KLHL13, KLHL26, KLKB1, KRT1, KTI12, LACRT, LAMA4, LAMB1, LAMB2, LAMC1, LAMC2, LAMC3, LARP1, LIFR, LOXL2, LRG1, LRRFIP2, LSM1, LSM12, LSM14A, LSM6, LSR, LTBP2, LTBP3, LTBP4, LZTR1, MAFF, MAFG, MAFK, MAP2K1, MAP2K2, MAP3K7, MAPK1, MAPK3, MAPKAPK3, MAZ, MBD1, MBD2, MBD3, MBD4, MCM2, MCM6, MCM7, MECP2, MED12, MED16, MED21, MED27, MEF2A, MFAP4, MGA, MGMT, MID1, MIF, MITF, MLLT1, MMP14, MMP2, MMP28, MMP9, MMRN2, MNAT1, MNDA, MPHOSPH8, MPRIP, MSRB2, MTA2, MTDH, MYBBP1A, MYCBP, NAA15, NACC2, NAMPT, NAP1L1, NAP1L4, NCALD, NCAPG, NCS1, NENF, NF1, NFAT5, NFATC2, NFIA, NFIC, NFIL3, NFIX, NFKB2, NFX1, NGF, NKRF, NKX2-1, NKX2-3, NOS3, NOVA2, NPC1, NPPA, NPR3, NR1H4, NR2F2, NR2F6, NR3C1, NR4A1, NRCAM, NRP1, NRP2, NUCLEOLIN, NUDT6, NUFIP2, NUP153, OGFR, OGN, OSMR, PARP1, PAX5, PAX8, PBRM1, PCNT, PDCD10, PDCL3, PDGFRA, PDGFRB, PDLIM5, PECAM1, PFDN5, PGRMC2, PHF14, PHF2, PHF5A, PHF8, PHRF1, PIK3R2, PINX1, PLA2G2A, PLAT, PLAU, PLEKHA5, PLEKHA7, PLG, PLIN2, PLRG1, PLXNA1, PLXNA4, PLXNB2, PML, PNPLA6, POU2F1, PPBP, PPP1R13L, PPP1R9A, PREB, PRKCB, PRKDC, PRMT3, PROC, PROS1, PRRX1, PSIP1, PTEN, PTGDS, PTGIS, PTGS2, PTPRM, RABEP2, RABGAP1L, RAC2, RB1, RBBP4, RBBP7, RBBP9, RBL2, RBP4, RBPJ, RCOR3, RECQL, REG1A, RELA, RELB, RERE, RETN, RFX1, RIGI, RNASE2, RNF114, RNF115, RNF13, RNF41, ROCK1, RPTOR, RRN3, RSF1, RTN4, RUFY3, RUVBL2, RXRA, RXRB, S100A6, S100A7, SAA1, SAA2, SAFB, SAP18, SAP30, SAP30BP, SBDS, SBNO1, SDC2, SDC4, SECTM1, SEMA3F, SEMA4B, SERPINA1, SERPINA5, SERPINC1, SERPIND1, SERPINE1, SERPINF1, SERPINF2, SERPING1, SET, SETD7, SETX, SF1, SF3B1, SFRP1, SFTPA1, SFTPB, SGK3, SHB, SIPA1, SIRT2, SLC12A6, SLIT1, SLIT2, SMAD3, SMAD4, SMARCA1, SMARCAD1, SMARCAL1, SMARCC2, SMARCD1, SMARCE1, SMC1A, SMC2, SMC3, SMYD2, SND1, SNRNP200, SNRPB, SNRPD2, SNRPD3, SNRPF, SNRPG, SOD1, SORT1, SOX11, SOX9, SP100, SPARC, SPAST, SPEN, SPHK2, SPINT1, SPP1, SRA1, SRPK2, SSRP1, STAB2, STAT1, STAT3, STAT5B, STAT6, STC1, STON1, SUB1, SULF1, SUPT16H, SUPT4H1, SYNE2, TAF15, TAF5, TAF7, TCERG1, TEAD1, TEK, TERF2IP, TF, TFAM, TFB1M, TFB2M, TFE3, TFPI, TGFBI, TGFBR2, THBD, THBS1, THBS2, THBS4, THRAP3, THY1, TIE1, TIMP1, TIMP2, TIMP3, TLE1, TLK2, TMEM100, TMF1, TNC, TNFSF12, TNFSF13, TNIP2, TP53BP2, TPR, TRIM13, TRIM15, TRIM27, TRIM3, TRIM4, TRIM5, TRIOBP, TRIP10, TRIP11, TRIP6, TRMT11, TSC22D2, TSC22D4, TSPYL2, TUB, TUBB3, TXLNA, TYMP, UBE2B, UHRF2, UPF1, USE1, UTP3, VCAM1, VDR, VEGFA, VEZF1, VWF, WDR11, XRCC5, XRCC6, YBX1, YTHDC2, YY1, ZBTB16, ZBTB20, ZBTB7B, ZDHHC17, ZFAND6, ZFP36, ZFP36L2, ZFP37, ZFX, ZHX1, ZHX2, ZHX3, ZMYM3, ZMYND11, ZNF148, ZNF185, ZNF207, ZNF268, ZNF281, ZNF384, ZNF407, ZNF446, ZNF516, ZNF573, ZNF592, ZNF593, ZNF768, ZNF93, ZYX

Column: mmc5.xlsx-C_Fig_S5-GeneID
Genes (179): ACAA2, ACACB, ACOX2, ACSL4, ACSM3, ADAM9, ADH1B, ADH1C, ADH4, ADH6, AKR1B10, AKT1, ALDH3A2, ALDH7A1, ALDH9A1, ALDOB, AMOTL1, ANGPTL4, AP1G1, AP1S1, AP2S1, APC, APCS, ARHGEF2, ATOX1, BANF1, BCAP31, BST2, C3, C4BPA, C9, CARD9, CASP4, CASP7, CAT, CCS, CD34, CDH2, CDH5, CFH, CHI3L1, CHMP4B, COL14A1, COL16A1, COX6A1, COX6B1, COX7B, COX7C, CPB2, CPN1, CPT1A, CRP, CSNK1D, CSNK1E, CUL3, CYP27A1, CYP2C9, CYP2E1, DERL1, DERL2, EEF2K, EPHX2, ERC1, ERP29, F11R, FAP, FASN, FBP1, FCER1G, FGA, FGB, FGD2, FGG, FGL2, FLI1, GBP4, GNPTAB, GOT2, GUSB, HADH, HADHA, HCK, HIKESHI, HKDC1, HLA-A, HLA-B, HLA-DRA, HLA-E, HMOX1, HSD17B4, HTRA2, ICAM1, IFNGR1, IL6ST, IQGAP1, ISG20, ITCH, ITGA1, ITGA5, ITGA9, ITGB1, KLKB1, KNG1, LAMTOR4, LDLRAP1, LGALS3, LGMN, LIPA, LIPG, LOXL1, LPA, LPCAT1, LRRC32, MARCO, MECP2, MMUT, MTMR14, NCEH1, NDUFB5, NDUFB6, NDUFB8, NDUFS3, NDUFS5, NEDD8, NID2, NPC1, NUMB, OSBPL5, PARP4, PC, PCCB, PDE2A, PDHA1, PECAM1, PGK1, PHYKPL, PLIN4, PLTP, POSTN, PPIA, PRDX6, PREX1, PRKAB2, PRKAG1, PRKAG2, PROS1, PTPA, PTPN12, PYGM, RAPGEF1, RELA, RETN, RPLP0, S100A4, SCD, SCIN, SEC61B, SEH1L, SERPINF1, SERPING1, SERPINH1, SIGLEC5, SLC25A10, SLC25A13, SLC2A2, SMARCC2, SOD1, SSR4, TBC1D4, THBS2, TJP1, TLR8, TXN2, UQCRB, UQCRFS1, UQCRH, VCAM1, WWC1, ZFYVE16
